Paper: PMC7913402
Source: Rummagene, which extracts columns of genes from supplementary tables. Genes are given as human symbols even where the study used another organism, and not in the table's order.

Column: 40885_2021_Article_162.nxml--Gene
Caption: The **2**  List of 24 SNPs included to calculate genetic risk score for LDL-CCELSR2PSRC1PDLIM1MYBPHLAPOA5ST3GAL4TXNL4BLDLRSPC24DOCK6NECTIN2APOEAPOC1APOC1P1
Genes (13): APOA5, APOC1, APOE, CELSR2, DOCK6, LDLR, MYBPHL, NECTIN2, PDLIM1, PSRC1, SPC24, ST3GAL4, TXNL4B
